Gene lists read by software from the paper's tables and supplementary files (Rummagene). Names were converted to human gene symbols, whatever the organism studied; row order is not kept.

Genes (80): ACRBP, ADM, ALOX12, BEX3, BTG2, C5AR1, CA2, CAMP, CAVIN2, CCL20, CCL3, CCL3L1, CCL3L3, CCL4L1, CCL4L2, CD24, CD69, CD83, CDKN1C, CEACAM6, CEACAM8, CLEC1B, CSRNP1, CXCL2, CXCL8, DDIT4, DEFA1, DEFA4, DUSP1, DUSP2, EGR1, EGR2, FOS, FOSB, G0S2, GADD45B, GP9, GPR18, H2BC11, HBEGF, HES4, HLA-DRB1, HLA-DRB5, HSPA1B, ID3, IER2, IER3, IL1B, ITGA2B, JUN, JUNB, LCN2, LTF, MMD, MPL, NFIL3, NFKBIA, NFKBIZ, NR4A2, NRGN, OLFM4, OSM, PF4V1, PGLYRP1, PID1, PNRC1, PPP1R15A, PTGS2, RGS1, RNASE3, SH3BGRL2, SPARC, TMEM158, TNF, TNFAIP3, TREML1, TRIB1, TSC22D1, TUBB1, ZFP36
Column: v1.xml-Table_3-Unnamed_0

Paper: PMC5656542
